Paper: PMC11369119
Gene lists read by software from the paper's tables and supplementary files (Rummagene). Names were converted to human gene symbols, whatever the organism studied; row order is not kept.

Column: 41467_2024_51961_MOESM5_ESM.xlsx-Intersection_data_highest_score-Gene_Name; 41467_2024_51961_MOESM5_ESM.xlsx-Intersection_data_highest_score-Protein_name
Genes (41): RBMX, YBX1, SF3B1, HSPA8, PGAM5, HNRNPC, DDX50, HSPA5, H1-5, ILF2, NCBP1, RO60, CCAR2, TUBB2A, UPF1, HNRNPUL2, H1-3, PABPC1, FAM120C, YBX3, DDX21, PABPC4, PGK1, H1-2, HNRNPH1, HNRNPR, HNRNPL, LARP1, HNRNPU, DHX9, FAM120A, TUBA1C, FXR2, IGF2BP2, MATR3, HNRNPF, ELAVL1, ILF3, HNRNPM, TUBB4B, DHX15
